Paper: PMC8670378
Gene lists read by software from the paper's tables and supplementary files (Rummagene). Names were converted to human gene symbols, whatever the organism studied; row order is not kept.

Column: DataSheet2.xlsx-TableS2-Unnamed_2
Caption: Click here for additional data file
Genes (28): AGBL4 CADM1 CCDC171 CLIP1 EHBP1 ELAVL4 ERBB4 FHIT GBE1 GRID1 GRP HHIP HIF1AN HSD17B12 KCNK3 LMX1B NAV1 NLRC3 PRKD1 PRKN RABEP1 RALYL RARB RASA2 STXBP6 TCF7L2 TLR4 UBE2E3
